Paper: PMC8573587
Source: Rummagene, which extracts columns of genes from supplementary tables. Genes are given as human symbols even where the study used another organism, and not in the table's order.

Column: EMMM-13-e13659-s016.xlsx-Sheet1-Dataset_EV6_List_of_genes_associated_with_cognitive_function_in_healthy_humans
Caption: microRNAs would be enriched among the 709 genes linked to cognition in humans (Dataset **EV6**)  Dataset EV6  Click here for additional data file
Genes (697): ABCC2 ABT1 ACBD4 ACOXL ADGRB1 AFF3 AGAP1 AGBL2 AKAP6 AKTIP ALMS1 AMIGO1 AMIGO3 AMT ANKS1B AP1G1 AP3B2 APBA1 APEH APOBR ARF5 ARFGEF2 ARHGAP15 ARHGAP27 ARHGEF11 ARHGEF3 ARID2 ARIH2 ARL11 ARL17B ARL6IP4 ARMH3 ARSI ARTN ASIC4 ATF4 ATF7IP ATG10 ATP2A1 ATP6V0B ATXN1 ATXN1L ATXN2L ATXN7L2 AURKB AUTS2 AVL9 B4GALT2 BAIAP2 BCL11A BCL2L12 BLMH BLOC1S2 BMPR2 BNC1 BOLL BRWD1 BSN BTBD1 BTBD18 BTN1A1 BTN2A1 BTN2A2 BTN3A2 BTN3A3 C1QTNF4 C20orf173 C2orf69 C2orf78 C3orf62 C6orf15 C8orf82 CACNA1D CACNA1E CACNA1I CADM2 CALN1 CALU CAMK2N1 CAMKV CATSPER2 CC2D1B CCDC134 CCDC14 CCDC71 CCT7 CD19 CD46 CD83 CDH2 CDH4 CDH7 CDH8 CDH9 CDHR4 CDK2 CDKAL1 CELSR3 CENPM CENPW CEP192 CEP250 CEP57 CFAP251 CHMP4A CHST10 CHUK CIMIP7 CKAP4 CKB CKMT1A CLCN2 CLIC1 CLN3 CLP1 CNBD2 CNOT4 COA8 COG5 COL16A1 COL7A1 CORO1C CPA6 CPD CPN1 CPNE1 CRAT CREB3L4 CRHR1 CRIM1 CRIP3 CRTC2 CSE1L CSRNP3 CTNNA2 CTNND1 CTPS1 CUEDC2 CUL9 CWF19L1 CYB561D1 CYP2D6 CYSTM1 DAG1 DALRD3 DBN1 DCAF11 DCAF16 DCAF5 DCC DCDC2 DCP1A DCP2 DDN DDX27 DENND4A DENND4B DERA DHH DHRS11 DISP2 DNPH1 DPH2 DPP4 DPYD DRG2 DTNBP1 DUSP11 EEA1 EEF1AKMT1 EFNA5 EHMT2 EIF3C EIF3CL ELAVL2 ELL3 ELOVL3 ELOVL7 EP300 EPHA5 EPHB1 ERAP2 ERBB3 ERCC8 ERGIC3 ERLIN1 ESRRG ETF1 EXOC4 EXT1 FADD FAM131A FAM193A FAM43B FAM76B FANK1 FBXL15 FBXO41 FGF8 FHIP1A FLOT2 FLRT1 FNBP4 FNIP2 FOXH1 FOXO3 FOXO6 FOXP1 FSCN3 FYRD1 GABRA4 GADD45G GATAD2B GATB GBE1 GBF1 GCAT GCC1 GGNBP2 GKAP1 GLT8D1 GMPPA GMPPB GNAT1 GNL2 GNL3 GOSR1 GPD2 GPM6A GPR22 GPR26 GPR52 GPT GPX1 GRIA4 GRK6 GRM3 H1-0 H1-1 H1-5 H1-6 H2AC13 H2AC14 H2AC15 H2AC16 H2AC17 H2AC4 H2AC6 H2BC13 H2BC14 H2BC15 H2BC17 H2BC3 H2BC5 H3C1 H3C10 H3C11 H3C12 H3C2 H3C3 H4C1 H4C11 H4C12 H4C13 H4C2 H4C3 HABP4 HACD2 HARS1 HARS2 HBEGF HBP1 HCRTR1 HDGFL3 HEXIM1 HEXIM2 HHLA2 HLA-B HMGN1 HMGN4 HPS6 HSF5 HSPA9 HYI HYPK IER5L IGF2BP1 IGSF9B IHO1 IKZF4 IL17D IL27 IMPDH2 INKA1 IP6K1 IP6K2 IPO13 IPO9 IQCK IRF3 IST1 ITIH1 ITIH3 ITIH4 JMJD1C JTB KANSL1 KCNH7 KCNIP2 KCNJ3 KCNJ6 KCNK3 KDM4A KDM4C KIAA0319 KIFC2 KLC1 KLHDC8B KLHL2 KMT2D KNL1 L3MBTL2 LACTB2 LAMB2 LAMC2 LARGE1 LARP7 LAT LCORL LHX8 LKAAEAR1 LMF1 LMOD1 LONRF2 LRPPRC LRRC14 LRRC24 LRRC37A LRRC4 LRRC71 LSM4 MACROD1 MACROD2 MAP9 MAPT MARK3 MARVELD3 MAST4 MCRS1 MED19 MED27 MEF2C MFAP1 MGAT3 MIEF1 MOB4 MON1A MORC2 MRC2 MRM1 MSH5 MST1 MST1R MTMR2 MTMR4 MUL1 MUSTN1 MUTYH MYBPC3 MYBPHL MYLK MYO15A NAGA NCAM1 NCAPG NCKIPSD NCOA2 NDST3 NDUFA6 NDUFAF2 NDUFAF3 NEDD8 NEDD8-MDP1 NEGR1 NEK4 NET1 NEU1 NFATC2IP NFKB2 NFS1 NICN1 NKAIN2 NKAPL NKIRAS1 NME9 NMNAT2 NOL12 NOTO NOVA1 NPAS1 NPIPB6 NPIPB7 NPIPB8 NPIPB9 NPM3 NR1D2 NRBF2 NRL NRSN1 NSF NT5DC2 NTNG2 NUDT12 NUP160 NUP210L NUPR1 OGA OGFOD2 OPN1SW OR12D3 OR2J2 OR5V1 OR8B3 ORC1 PABPN1 PALM PAPOLG PAX4 PBRM1 PCDH17 PCK2 PDE4D PDIA3 PEF1 PFDN1 PGBD1 PGPEP1 PHACTR3 PHETA2 PHF2 PHF20 PHGR1 PITPNM2 PITX3 PKD2L1 PLCB1 PLCL1 PLCL2 PLEKHG7 PLEKHM1 PLTP PMEL POLR2H POU6F2 PPA2 PPIP5K1 PPM1E PPP1CC PPP1R16A PPP2R3A PRADC1 PRKAG1 PRKAR2A PRKD1 PRPF40B PRR15L PRR7 PSD PSMA5 PSMC3 PSMG1 PTK7 PTPA PTPRD PTPRF PTPRO PTPRT PURG QNG1 QRICH1 RAB11A RAB11FIP5 RAB13 RAB5B RABEP2 RABGAP1L RAD51C RAI1 RALA RALYL RAPSN RBFOX1 RBL2 RBM12 RBM39 RBM5 RBM6 RBMS1 RCBTB1 RECQL4 REEP3 RERG RFTN2 RHEBL1 RHOA RILPL2 RIMS2 RMDN3 RNF123 RNF182 RNF4 RNF43 ROMO1 ROPN1 RPL15 RPP21 RPRML RPS19BP1 RPS26 RPS6KB1 RSPO1 RTN1 RUNX1T1 SAPCD1 SAXO2 SBK1 SCAF11 SCAND1 SCG3 SCMH1 SCN2A SEH1L SELENOH SEMA3E SEMA3F SEPTIN3 SEPTIN4 SERF2 SERINC4 SFMBT1 SGCZ SGF29 SH2B1 SH3RF3 SHANK3 SHISA4 SHISA9 SIX3 SKA2 SLC22A7 SLC25A20 SLC26A1 SLC26A6 SLC33A2 SLC39A1 SLC39A13 SLC39A8 SLC44A4 SLC4A10 SLC6A4 SLFNL1 SMAP1 SMDT1 SMG7 SMIM15 SMIM23 SMYD5 SND1 SNX29 SOBP SORT1 SOX11 SPAG4 SPCS1 SPEG SPI1 SPNS1 SPPL2A SPPL2C SREBF1 SREBF2 SRF SRPK2 SSTR4 ST3GAL3 STAB1 STAG1 STAU1 STH STIMATE STIMATE-MUSTN1 STING1 STRC SULT1A1 SULT1A2 SUOX SUPT4H1 SYNGR1 SYPL2 SYT1 SYT7 TAB1 TBR1 TCF20 TCP11L2 TCTA TEAD1 TENM4 TESK2 TET2 TEX14 THBD THPO THRB TINAGL1 TLK2 TM6SF1 TMBIM6 TMEM160 TMEM89 TMIGD1 TMX2 TNIP2 TNRC6A TOE1 TOM1L2 TPRKB TRAIP TRAM1 TRIM10 TRIM27 TRIM31 TRIM37 TRIM38 TRIM40 TRIOBP TRMT61A TSNARE1 TTBK1 TTC29 TTC39A TUBAL3 TUBD1 TUFM TULP4 TYW5 UBA7 UBE2E1 UBN1 UQCC5 UQCRC1 USP10 USP19 USP34 USP4 VAC14 VAMP2 VARS1 VEGFA VPS41 VWA5A VWA7 WBP2NL WDR76 WNT3 WRN WWP2 XKR9 XPO4 YPEL4 ZBTB12 ZBTB35 ZBTB37 ZDHHC5 ZFTRAF1 ZFYVE9 ZKSCAN3 ZKSCAN4 ZKSCAN8 ZMAT2 ZMIZ2 ZNF165 ZNF311 ZNF318 ZNF322 ZNF335 ZNF638 ZNF777 ZNF800 ZNF821 ZNFX1 ZNHIT3 ZSCAN12 ZSCAN16 ZSCAN31 ZSCAN9 ZSWIM6
